Paper: PMC10686037
Source: Rummagene, which extracts columns of genes from supplementary tables. Genes are given as human symbols even where the study used another organism, and not in the table's order.

Column: SC-014-D3SC05047E-s001.xlsx-Table_S1-Unnamed_2
Genes (2201): AAAS, AARS1, AARSD1, AASDHPPT, ABCA13, ABCB6, ABCB7, ABCC1, ABCD3, ABCE1, ABCF1, ABCF2, ABCF3, ABHD14B, ACAA1, ACAA2, ACACA, ACAD9, ACADM, ACADVL, ACAT1, ACAT2, ACBD3, ACIN1, ACLY, ACO1, ACO2, ACOT7, ACOT9, ACP1, ACSL3, ACSL4, ACTL6A, ACTN1, ACTN4, ACTR1A, ACTR1B, ACTR2, ACTR3, ACYP2, ADAR, ADD1, ADH5, ADK, ADPGK, ADRM1, ADSL, ADSS2, AFG2A, AFG3L2, AGFG1, AGK, AGL, AGPS, AHCTF1, AHCY, AHNAK, AHNAK2, AHSA1, AIFM1, AIFM2, AIMP1, AIMP2, AIP, AK1, AK2, AK3, AKAP12, AKR1A1, AKR1B1, AKR1C1, AKR1C2, AKR1C3, AKR1D1, ALAD, ALDH16A1, ALDH18A1, ALDH1B1, ALDH2, ALDH3A2, ALDH7A1, ALDH9A1, ALDOA, ALDOC, ALG1, ALPL, ALYREF, AMPD2, ANAPC2, ANAPC7, ANKFY1, ANLN, ANP32A, ANP32B, ANP32E, ANTXR1, ANXA1, ANXA11, ANXA3, ANXA4, ANXA5, ANXA6, ANXA7, AP1B1, AP1G1, AP1M1, AP2B1, AP2M1, AP2S1, AP3B1, AP3D1, AP3M1, AP3S1, APBA2, APEH, APEX1, API5, APMAP, APOO, APPL1, APRT, AQR, ARCN1, ARF4, ARF5, ARF6, ARFGAP1, ARFGAP2, ARFIP1, ARFIP2, ARHGAP1, ARHGAP17, ARHGAP21, ARHGDIA, ARHGEF1, ARHGEF10, ARHGEF2, ARIH2, ARL2, ARL3, ARL6IP4, ARL6IP5, ARMC6, ARMCX3, ARPC1A, ARPC1B, ARPC2, ARPC3, ARPC4, ARPC5, ARPC5L, ASAP3, ASCC2, ASCC3, ASF1A, ASPH, ASS1, ATAD1, ATAD3A, ATAD3B, ATG3, ATG4B, ATG7, ATG9A, ATIC, ATL3, ATP1B1, ATP1B3, ATP2A2, ATP2B1, ATP5F1A, ATP5F1B, ATP5F1C, ATP5F1D, ATP5MF, ATP5MG, ATP5MK, ATP5PB, ATP5PD, ATP5PO, ATP6V0A1, ATP6V0D1, ATP6V1A, ATP6V1B2, ATP6V1H, ATXN10, ATXN2L, AUP1, AXL, B4GALT1, BABAM1, BAG2, BAG6, BANF1, BANK1, BASP1, BAX, BAZ1B, BCAP31, BCAT2, BCCIP, BCLAF1, BCS1L, BDH2, BLM, BLMH, BLVRA, BLVRB, BMS1, BOLA2, BOP1, BPNT1, BRAT1, BRIX1, BROX, BSG, BST2, BTF3, BUB3, BUD23, BUD31, BYSL, BZW1, BZW2, C1QBP, C3, C5orf22, CA2, CAB39, CACYBP, CAD, CALD1, CALR, CALU, CAMK2D, CAND1, CANX, CAP1, CAP2, CAPG, CAPN1, CAPN2, CAPNS1, CAPRIN1, CAPZA1, CAPZA2, CAPZB, CARHSP1, CARS1, CARS2, CASQ2, CAT, CAV1, CAVIN1, CBR1, CBR3, CBS, CBX3, CBX5, CCAR1, CCAR2, CCDC15, CCDC22, CCDC47, CCDC51, CCNB1, CCNT1, CCT2, CCT3, CCT4, CCT5, CCT6A, CCT7, CCT8, CD44, CD46, CD47, CD59, CD63, CD81, CD9, CD99, CDC123, CDC23, CDC27, CDC37, CDC42, CDC42BPB, CDC5L, CDC73, CDH2, CDHR1, CDK1, CDK12, CDK2, CDK4, CDK6, CDK9, CDKN2A, CDKN2AIP, CEBPZ, CENPE, CENPM, CERS2, CFL1, CHCHD3, CHD4, CHI3L2, CHLSN, CHML, CHMP4B, CHN2, CHORDC1, CIAO2B, CIAPIN1, CKAP4, CKAP5, CKB, CKM, CLIC1, CLIC4, CLINT1, CLIP1, CLN6, CLPTM1, CLPTM1L, CLPX, CLTA, CLTC, CLU, CLUH, CMBL, CMPK1, CNDP2, CNIH4, CNN3, CNOT1, CNOT9, CNP, CNPY2, COASY, COG4, COL12A1, COLGALT1, COPA, COPB1, COPB2, COPE, COPG1, COPG2, COPS2, COPS3, COPS4, COPS5, COPS6, COPS7A, COPS7B, COPS8, COPZ1, COQ9, CORO1C, COTL1, COX4I1, COX5A, CPNE1, CPNE3, CPNE8, CPPED1, CPS1, CPSF2, CPSF3, CPSF6, CPSF7, CPT1A, CPT2, CRABP2, CRELD2, CRIP2, CRK, CRKL, CROCC, CRTAP, CRYZ, CS, CSDE1, CSE1L, CSNK1A1, CSNK2A2, CSNK2B, CSRP1, CSRP2, CSTB, CSTF1, CSTF3, CTBP2, CTDSPL2, CTNNA1, CTNNA2, CTNNB1, CTNNBL1, CTNND1, CTPS1, CTR9, CTSA, CTSC, CTSD, CTSZ, CTTN, CUL1, CUL2, CUL3, CUL4A, CUL4B, CUTA, CWF19L1, CYB561D2, CYB5A, CYB5B, CYB5R1, CYB5R3, CYC1, CYCS, CYP51A1, CYRIB, CZIB, DAB2, DAD1, DAP3, DARS1, DARS2, DAZAP1, DBI, DBN1, DBNL, DCAF13, DCAF8, DCD, DCK, DCPH1, DCPS, DCTN1, DCTN2, DCTN3, DCTN4, DCTN5, DCTPP1, DCUN1D1, DCUN1D5, DCXR, DDAH1, DDB1, DDB2, DDOST, DDX1, DDX17, DDX18, DDX20, DDX21, DDX23, DDX24, DDX27, DDX39A, DDX39B, DDX42, DDX43, DDX46, DDX47, DDX5, DDX50, DDX51, DDX54, DDX56, DDX6, DECR1, DEGS1, DEK, DFFA, DHCR24, DHCR7, DHFR, DHRS4, DHRS7, DHX15, DHX16, DHX29, DHX30, DHX36, DHX37, DHX8, DHX9, DIABLO, DIAPH1, DIAPH3, DIMT1, DIS3, DKC1, DLAT, DLD, DLST, DNAAF5, DNAJA1, DNAJA2, DNAJB11, DNAJB4, DNAJC10, DNAJC11, DNAJC13, DNAJC21, DNAJC7, DNAJC8, DNAJC9, DNM1L, DNM2, DNMT1, DNPEP, DNPH1, DNTTIP2, DPM1, DPM3, DPP3, DPYSL2, DPYSL3, DRG1, DRG2, DSG2, DST, DSTN, DTYMK, DUS3L, DUSP12, DUSP3, DUT, DYNC1H1, DYNC1I2, DYNC1LI1, DYNC1LI2, DYNLT1, EARS2, EBNA1BP2, EBP, ECE1, ECH1, ECHDC1, ECHS1, ECI1, ECPAS, EDC4, EEF1A2, EEF1B2, EEF1D, EEF1E1, EEF1G, EEF2, EFTUD2, EGFR, EHD1, EHD2, EHD4, EIF2A, EIF2AK2, EIF2B1, EIF2B2, EIF2B4, EIF2S1, EIF2S2, EIF3A, EIF3B, EIF3D, EIF3E, EIF3F, EIF3G, EIF3H, EIF3I, EIF3J, EIF3K, EIF3L, EIF3M, EIF4A1, EIF4A3, EIF4B, EIF4E, EIF4G1, EIF4G2, EIF4G3, EIF4H, EIF5, EIF5B, EIF6, ELAC2, ELAVL1, ELMOD3, ELOB, ELOC, ELOVL1, ELP1, ELP2, EMC1, EMC2, EMC3, EMC7, EMC8, EMD, EMG1, EML4, ENG, ENO1, ENO2, ENO3, ENOPH1, EPB41L1, EPB41L2, EPHX1, EPPK1, EPRS1, ERAL1, ERCC2, ERGIC1, ERGIC2, ERGIC3, ERH, ERO1A, ERP29, ERP44, ESD, ESYT1, ESYT2, ETF1, ETFA, ETFB, EWSR1, EXOC4, EXOC7, EXOSC10, EXOSC2, EXOSC3, EXOSC4, EXOSC6, EXOSC7, EXOSC9, EZR, FABP3, FABP4, FABP5, FADS1, FADS2, FAF1, FAF2, FAHD1, FAM114A1, FAM120A, FAM162A, FAM50A, FANCD2, FANCI, FARSA, FARSB, FASN, FASTKD4, FBL, FBXO22, FCRLB, FDPS, FEN1, FERMT2, FGF2, FH, FHL2, FKBP10, FKBP11, FKBP1A, FKBP2, FKBP3, FKBP4, FKBP5, FLII, FLNA, FLNB, FLNC, FLOT1, FLOT2, FMR1, FN3KRP, FNDC3A, FOCAD, FPGS, FSCN1, FTH1, FTL, FTSJ3, FUBP1, FUBP3, FXN, FXR1, FXR2, G3BP1, G3BP2, G6PD, GALE, GALK1, GALNT1, GALNT2, GALNT7, GANAB, GAPDH, GAPVD1, GAR1, GARIN5B, GART, GBE1, GBF1, GBP1, GCLC, GCLM, GCN1, GDA, GDI1, GDI2, GEMIN4, GEMIN5, GET3, GFM1, GFPT1, GFUS, GGCT, GGH, GHITM, GJA9, GLG1, GLO1, GLOD4, GLRX3, GLS, GLUL, GLYR1, GMPPA, GMPPB, GMPR, GMPS, GNAI2, GNAI3, GNAS, GNE, GNL2, GNL3, GNL3L, GNPDA1, GNPNAT1, GNS, GOLGA2, GOLIM4, GOLPH3, GOLT1B, GOT1, GOT2, GPD1L, GPD2, GPI, GPN1, GPRC5A, GPS1, GPX4, GPX8, GRB2, GRHL2, GRHPR, GRIN3A, GRSF1, GRWD1, GSK3B, GSN, GSPT1, GSPT2, GSR, GSS, GSTK1, GSTM3, GSTM5, GSTO1, GSTP1, GTF2F1, GTF2I, GTF3C1, GTF3C3, GTPBP4, GYS1, H1-10, H1-2, H3-7, H4C1, HACD3, HACL2, HADH, HADHA, HADHB, HARS1, HAT1, HAX1, HCCS, HCFC1, HDAC1, HDAC2, HDGF, HDGFL2, HDHD5, HDLBP, HEATR1, HEBP1, HECTD1, HERC4, HEXB, HIBADH, HIBCH, HIKESHI, HK1, HK2, HLA-A, HLA-B, HLA-G, HM13, HMGB1, HMGB2, HMGCS1, HMGN1, HMGN2, HMOX1, HNMT, HNRNPA0, HNRNPA2B1, HNRNPA3, HNRNPAB, HNRNPD, HNRNPF, HNRNPH1, HNRNPH2, HNRNPH3, HNRNPK, HNRNPL, HNRNPLL, HNRNPM, HNRNPR, HNRNPU, HNRNPUL1, HNRNPUL2, HP, HPCAL1, HPD, HPDL, HPGD, HPRT1, HSD17B10, HSD17B12, HSD17B4, HSDL2, HSP90AA1, HSP90AB1, HSP90B1, HSPA14, HSPA4, HSPA4L, HSPA5, HSPA6, HSPA8, HSPA9, HSPB1, HSPBP1, HSPD1, HSPE1, HSPH1, HTATIP2, HTATSF1, HTT, HUWE1, HYOU1, HYPK, IAH1, IARS1, IARS2, ICMT, IDE, IDH1, IDH2, IDH3A, IDH3B, IDH3G, IDI1, IER3IP1, IFIT5, IFITM3, IFT25, IGF2BP1, IGF2BP3, IGF2R, IK, IKBIP, IL18, IL1A, ILF2, ILF3, IMMT, IMP3, IMP4, IMPA1, IMPDH1, IMPDH2, INF2, INPP1, INPPL1, INTS3, IPO11, IPO4, IPO5, IPO7, IPO8, IPO9, IQGAP1, ISG15, ISOC1, IST1, ITGA3, ITGA5, ITGA6, ITGAV, ITGB1, ITPA, ITPR1, JAGN1, JPT1, JUP, KARS1, KAT6A, KATNAL2, KCTD12, KDM1A, KHDRBS1, KHSRP, KIF11, KIF20A, KIF20B, KIF21A, KIF23, KIF2C, KIF4A, KIF5B, KIFBP, KLC1, KPNA2, KPNA3, KPNA4, KPNB1, KRT1, KRT14, KRT18, KRT9, KTN1, KYAT3, KYNU, L1CAM, LAMP1, LAMP2, LAMTOR1, LAMTOR3, LANCL1, LANCL2, LAP3, LARP1, LARS1, LAS1L, LASP1, LBR, LDHA, LDHB, LEO1, LETM1, LGALS1, LGALS3, LGALS3BP, LIG1, LIMA1, LIMCH1, LMAN1, LMAN2, LMNA, LMNB1, LMNB2, LMO7, LNPEP, LONP1, LPL, LRBA, LRPAP1, LRPPRC, LRRC40, LRRC47, LRRC59, LRRC8A, LRRFIP1, LRSAM1, LSM1, LSM12, LSM14A, LSM2, LSM3, LSM5, LSM8, LSS, LTA4H, LUC7L, LUC7L2, LUC7L3, LUZP1, LYAR, M6PR, MACF1, MACROD1, MACROH2A1, MAGOHB, MAGT1, MAK16, MAN1B1, MAP1B, MAP2K1, MAP4, MAPK1, MAPK14, MAPRE1, MAPRE2, MARCKS, MAT2A, MAT2B, MATR3, MB, MBOAT7, MCAM, MCAT, MCCC2, MCM2, MCM3, MCM4, MCM5, MCM6, MCM7, MCMBP, MCU, MDH1, MDH2, MDN1, ME1, ME2, MED20, MEMO1, MESD, METAP1, METAP2, METTL1, METTL16, MFF, MGLL, MGST1, MGST3, MIEN1, MIF, MMGT1, MMS19, MMUT, MOGS, MORF4L1, MOV10, MPDU1, MPG, MPHOSPH10, MPI, MPRIP, MRE11, MRFAP1, MRI1, MRPL1, MRPL12, MRPL19, MRPL21, MRPL22, MRPL38, MRPL39, MRPL44, MRPL46, MRPL48, MRPL49, MRPS2, MRPS22, MRPS27, MRPS28, MRPS30, MRPS31, MRTO4, MSH2, MSH6, MSI2, MSN, MT-ATP6, MT-CO2, MT-CO3, MTA2, MTAP, MTCH2, MTDH, MTHFD1, MTHFD1L, MTOR, MTPN, MTR, MTREX, MTRR, MTX2, MVP, MYADM, MYBBP1A, MYDGF, MYG1, MYH10, MYH14, MYH9, MYL6, MYL9, MYO1B, MYO1C, MYOF, NAA15, NAA25, NAA50, NACA, NAE1, NAGK, NAMPT, NANS, NAP1L1, NAP1L4, NAPA, NAPRT, NARS1, NASP, NAT10, NAXE, NCAPD2, NCAPG, NCAPH, NCBP1, NCBP2, NCDN, NCEH1, NCKAP1, NCLN, NCOA5, NCSTN, NDC1, NDRG1, NDRG3, NDUFA13, NDUFA6, NDUFA9, NDUFB10, NDUFB11, NDUFB3, NDUFS1, NDUFS2, NDUFS3, NDUFV2, NEDD8, NEK9, NELFB, NEMF, NES, NFS1, NHERF1, NHLRC2, NIBAN2, NIF3L1, NIFK, NIP7, NIPBL, NIT1, NIT2, NLE1, NLN, NMD3, NME1, NME3, NMT1, NNMT, NNT, NOB1, NOC2L, NOC3L, NOC4L, NOL6, NOL9, NOLC1, NONO, NOP14, NOP2, NOP56, NOP58, NOP9, NOTCH2, NPEPPS, NPLOC4, NPM1, NPTN, NQO1, NR3C1, NRBP1, NRDC, NSDHL, NSF, NSFL1C, NSUN2, NT5DC1, NT5DC2, NTMT1, NUCLEOLIN, NUDC, NUDCD1, NUDT1, NUDT16L1, NUDT21, NUDT5, NUFIP2, NUMA1, NUP107, NUP133, NUP155, NUP160, NUP188, NUP205, NUP210, NUP37, NUP43, NUP54, NUP62, NUP85, NUP93, NUP98, NVL, NXF1, NXN, OGDH, OGFOD1, OGFR, OGT, OLA1, OPA1, ORC2, OSBPL8, OSBPL9, OTUB1, OTUD6B, OTULIN, OVCA2, OXCT1, OXSR1, P3H1, P4HA1, P4HA2, P4HB, PA2G4, PABPC4, PABPN1, PACS1, PACSIN2, PACSIN3, PAF1, PAFAH1B1, PAFAH1B2, PAFAH1B3, PAICS, PAIP1, PAK1IP1, PAK2, PALLD, PANK4, PAPSS1, PAPSS2, PARK7, PARN, PARP1, PARVA, PC, PCBP1, PCBP2, PCID2, PCMT1, PCNA, PCYOX1, PCYT1A, PDCD10, PDCD11, PDCD4, PDCD5, PDCD6, PDCD6IP, PDE12, PDE3A, PDE4D, PDE8B, PDHA1, PDHB, PDIA3, PDIA4, PDIA6, PDLIM5, PDLIM7, PDS5A, PDS5B, PDXDC1, PDXK, PEBP1, PEG10, PELO, PELP1, PES1, PET100, PEX14, PFAS, PFDN4, PFKL, PFKM, PFKP, PFN1, PFN2, PGAM1, PGAM5, PGD, PGK1, PGLS, PGM1, PGM2, PGM3, PGP, PGRMC1, PGRMC2, PHB1, PHB2, PHF5A, PHGDH, PHIP, PICALM, PIGK, PIGS, PIN1, PIR, PITPNB, PITRM1, PKM, PKN2, PLA2G4A, PLAA, PLCB3, PLD3, PLEC, PLIN3, PLOD1, PLOD2, PLOD3, PLP2, PLRG1, PLS3, PML, PMM2, PMPCA, PMPCB, PMVK, PNN, PNO1, PNP, PNPT1, PODXL, POFUT1, POLD1, POLD2, POLDIP2, POLR1B, POLR1C, POLR2A, POLR2B, POLR2C, POLR2H, POLRMT, PON2, POP1, POR, PPA1, PPA2, PPAN, PPAT, PPCS, PPIA, PPIB, PPIC, PPID, PPIH, PPIL1, PPIL4, PPM1A, PPM1G, PPME1, PPP1CA, PPP1CB, PPP1CC, PPP1R13L, PPP2R1A, PPP2R2A, PPP2R5D, PPP3R1, PPP4R3A, PPP5C, PPP6C, PPP6R3, PPT1, PRC1, PRCP, PRDX1, PRDX2, PRDX3, PRDX4, PRDX5, PRDX6, PREP, PRIM2, PRKAR1A, PRKAR2A, PRKCA, PRKCI, PRKCSH, PRKDC, PRMT3, PRMT5, PROCR, PRP4K, PRPF19, PRPF3, PRPF31, PRPF4, PRPF40A, PRPF6, PRPF8, PRPS2, PRPSAP1, PRPSAP2, PRRC1, PRSS21, PRSS3, PSAT1, PSIP1, PSMA1, PSMA2, PSMA3, PSMA4, PSMA5, PSMA6, PSMA7, PSMB1, PSMB2, PSMB3, PSMB4, PSMB5, PSMB6, PSMB7, PSMC1, PSMC2, PSMC3, PSMC4, PSMC5, PSMC6, PSMD1, PSMD10, PSMD11, PSMD12, PSMD13, PSMD14, PSMD2, PSMD3, PSMD4, PSMD5, PSMD6, PSMD7, PSMD8, PSME1, PSME2, PSME3, PSME4, PSMG1, PSMG2, PSMG3, PSPH, PTBP1, PTCD3, PTDSS1, PTGES2, PTGES3, PTGR1, PTK2, PTMA, PTMS, PTPA, PTPN1, PTPN11, PTPRF, PTPRJ, PTRH2, PTX3, PUF60, PUM1, PUM3, PUS7, PVR, PWP2, PYCR1, PYCR2, PYGB, PYGL, PYROXD1, QDPR, QNG1, QTRT1, RAB10, RAB11FIP1, RAB13, RAB14, RAB18, RAB1B, RAB2A, RAB32, RAB34, RAB3GAP1, RAB3GAP2, RAB5A, RAB5B, RAB5C, RAB6A, RAB6C, RAB7A, RAB8A, RAB9A, RABGGTB, RACGAP1, RACK1, RAD1, RAD21, RAD23A, RAD23B, RAD50, RALY, RAN, RANBP1, RANBP2, RANBP3, RANGAP1, RAP1A, RAP1B, RAP1GDS1, RARS1, RBBP4, RBBP5, RBBP7, RBM12, RBM12B, RBM14, RBM25, RBM28, RBM3, RBM39, RBM42, RBM8A, RCC1, RCC2, RCN1, RCN2, RDH11, RDX, RECQL, REEP5, RELA, RER1, RFC1, RFC2, RFC3, RFC4, RFC5, RHEB, RHOG, RHOT2, RMDN3, RNF20, RNF213, RNF40, RNH1, RNMT, RNPEP, RNPS1, RO60, ROCK2, ROR2, RPA1, RPA2, RPA3, RPF2, RPL10, RPL10A, RPL11, RPL12, RPL13, RPL14, RPL15, RPL17, RPL18, RPL18A, RPL19, RPL22, RPL23, RPL23A, RPL24, RPL27, RPL27A, RPL28, RPL29, RPL3, RPL30, RPL31, RPL32, RPL34, RPL35, RPL35A, RPL36, RPL37A, RPL4, RPL5, RPL6, RPL7, RPL7A, RPL7L1, RPL8, RPL9, RPLP2, RPN1, RPN2, RPRD1B, RPRD2, RPS10, RPS11, RPS12, RPS13, RPS14, RPS15A, RPS16, RPS17, RPS18, RPS19, RPS2, RPS20, RPS21, RPS23, RPS24, RPS25, RPS27, RPS27L, RPS3, RPS3A, RPS5, RPS6, RPS6KA1, RPS6KA3, RPS7, RPS8, RPS9, RPSA, RRAS, RRAS2, RRBP1, RRM1, RRM2, RRP1, RRP12, RRP1B, RRP8, RRP9, RSL1D1, RTCB, RTF1, RTL8C, RTN3, RTN4, RTRAF, RUVBL1, RUVBL2, S100A1, S100A10, S100A11, S100A13, S100A16, S100A4, S100A6, SACK1D, SACM1L, SAE1, SAMHD1, SAMM50, SAR1B, SARS2, SART1, SART3, SBDS, SCAF11, SCAMP2, SCAMP3, SCARB2, SCCPDH, SCD, SCFD1, SCO1, SCPEP1, SCRIB, SCRN1, SCUBE3, SCYL1, SDCBP, SDF4, SDHA, SEC11A, SEC13, SEC22B, SEC23A, SEC23B, SEC23IP, SEC24B, SEC24C, SEC24D, SEC31A, SEC61B, SEC63, SEH1L, SELENBP1, SERBP1, SERPINA1, SERPINA5, SERPINB1, SERPINB5, SERPINB6, SERPINC1, SERPINH1, SESN2, SETD7, SETDB2, SF1, SF3A1, SF3A2, SF3A3, SF3B1, SF3B2, SF3B3, SF3B4, SF3B5, SF3B6, SFN, SFPQ, SFXN1, SFXN3, SH3BGRL, SH3BGRL3, SH3BP4, SH3GLB2, SH3PXD2B, SHMT1, SHMT2, SHTN1, SIGMAR1, SIN3A, SKIC2, SKIC3, SKIC8, SKP1, SKP2, SLC12A6, SLC16A1, SLC16A3, SLC16A7, SLC1A4, SLC1A5, SLC25A1, SLC25A10, SLC25A11, SLC25A13, SLC25A24, SLC25A3, SLC25A4, SLC25A5, SLC25A6, SLC27A2, SLC29A1, SLC2A1, SLC35A4, SLC38A2, SLC39A14, SLC39A7, SLC3A2, SLC6A3, SLC7A5, SLC9A6, SMARCA4, SMARCA5, SMARCC1, SMARCE1, SMC1A, SMC2, SMC3, SMC4, SMCHD1, SMN1, SMS, SMU1, SNAP23, SND1, SNF8, SNRNP200, SNRNP40, SNRNP70, SNRPA, SNRPA1, SNRPB2, SNRPD1, SNRPD2, SNRPD3, SNRPE, SNRPF, SNU13, SNX1, SNX12, SNX2, SNX3, SNX5, SNX6, SOD1, SOD2, SON, SORD, SOX2, SP1, SPAG9, SPART, SPATS2L, SPC24, SPCS2, SPCS3, SPOUT1, SPTAN1, SPTBN1, SPTBN2, SPTLC1, SQSTM1, SRI, SRM, SRP14, SRP19, SRP54, SRP68, SRP72, SRP9, SRPK1, SRPRA, SRPRB, SRRM2, SRRT, SRSF1, SRSF11, SRSF3, SRSF7, SRSF9, SSB, SSBP1, SSR1, SSR3, SSR4, SSRP1, ST3GAL1, STAG2, STAT1, STAT3, STEEP1, STIP1, STOM, STOML2, STRAP, STT3A, STT3B, STUB1, STX5, STXBP1, SUB1, SUCLA2, SUCLG1, SUCLG2, SUGT1, SUMF2, SUMO1, SUN1, SUPT16H, SUPT5H, SUPT6H, SYAP1, SYMPK, SYNCRIP, SYNJ2BP, SYPL1, SYVN1, TACO1, TAGLN, TAGLN2, TALDO1, TAMM41, TARDBP, TARS1, TATDN1, TBC1D15, TBCB, TBCD, TBCE, TBL2, TBL3, TCERG1, TCF25, TCOF1, TCP1, TECR, TES, TEX10, TF, TFB1M, TFG, TFRC, TGFBI, TGM2, THOC1, THOC2, THOC3, THOC6, THOP1, THRAP3, THUMPD1, THUMPD3, TIAL1, TIMM21, TIMM44, TIMM50, TIPRL, TJP1, TJP2, TKFC, TKT, TLN1, TM4SF1, TM9SF2, TM9SF3, TMCO1, TMED10, TMED2, TMED3, TMED4, TMED5, TMED7, TMED9, TMEM109, TMEM126A, TMEM165, TMEM205, TMEM43, TMEM70, TMEM97, TMOD3, TMOD4, TMPO, TMSB10, TMSB4X, TMX1, TMX2, TMX3, TNFAIP2, TNPO1, TNPO3, TOE1, TOMM20, TOMM22, TOMM34, TOMM40, TOMM70, TOP1, TOP2A, TOP2B, TOR1A, TOR1AIP1, TOR1AIP2, TP53RK, TPD52, TPD52L1, TPI1, TPM3, TPM4, TPP1, TPP2, TPR, TPRKB, TPT1, TRA2A, TRA2B, TRABD, TRAP1, TRIM16, TRIM25, TRIM28, TRIM4, TRIP10, TRIP12, TRIP13, TRIP6, TRMT1, TRMT112, TRMT6, TRMT61A, TRMT9B, TRNT1, TRRAP, TSFM, TSG101, TSLIG3A, TSLIG3B, TSN, TSNAX, TSR1, TTC38, TTLL12, TUBA4A, TUBB, TUBB3, TUBB4A, TUBB4B, TUBB6, TUBGCP2, TUBGCP4, TUFM, TWF1, TWF2, TXN, TXNDC17, TXNDC5, TXNL1, TXNRD1, TYMS, U2AF1, U2AF2, U2SURP, UAP1, UBA1, UBA2, UBA3, UBA6, UBAP2L, UBE2A, UBE2B, UBE2C, UBE2H, UBE2I, UBE2K, UBE2L3, UBE2M, UBE2O, UBE2R2, UBE2Z, UBE3A, UBE4A, UBE4B, UBFD1, UBL7, UBLCP1, UBQLN1, UBQLN2, UBQLN4, UBR4, UBR5, UBTF, UBXN1, UBXN4, UCHL1, UCHL3, UCHL5, UCK2, UFC1, UFD1, UFL1, UFM1, UFSP2, UGDH, UGGT1, UGP2, UGT8, UHRF1, UMPS, UNC13D, UNC45A, UPF1, UQCR10, UQCRC1, UQCRC2, UQCRFS1, UQCRQ, URM1, UROD, USO1, USP10, USP14, USP15, USP24, USP39, USP47, USP5, USP7, USP9X, UTP15, UTP20, UTP4, UTRN, UTS2, VAMP7, VAMP8, VAPA, VAPB, VARS1, VASN, VASP, VAT1, VBP1, VCAN, VCL, VCP, VDAC1, VDAC2, VDAC3, VIM, VPS13C, VPS26A, VPS29, VPS35, VPS45, VPS4B, VRK1, VTA1, WARS1, WASHC5, WDHD1, WDR1, WDR12, WDR18, WDR3, WDR36, WDR4, WDR43, WDR45B, WDR5, WDR70, WDR75, WDR77, WDR82, WNK1, XPNPEP1, XPO1, XPO5, XPO7, XRCC5, XRCC6, XRN2, YAP1, YARS1, YARS2, YBX1, YIPF5, YKT6, YME1L1, YTHDF2, YWHAB, YWHAE, YWHAG, YWHAH, YWHAQ, YWHAZ, ZC3H15, ZC3H18, ZC3HAV1, ZFR, ZMPSTE24, ZNF207, ZNF326, ZNF598, ZNRD2, ZPR1, ZRANB2, ZYX
